Paper: PMC10104878 (part 61 of 99)
Source: Rummagene, which extracts columns of genes from supplementary tables. Genes are given as human symbols even where the study used another organism, and not in the table's order.

Column: 41419_2023_5788_MOESM3_ESM.txt--Unnamed_334
Caption: on five independent GBM expression datasets for all the human TFs [33] (Supplementary Table **S2**)  Supplementary Table S2
Genes (382): RTEL1 GPAA1 ABCG1 DDR2 JPH4 UGCG ZNF398 PAAF1 GPRIN1 SKP1 CRISPLD1 MEN1 BPIFB6 ONECUT2 LRFN2 CROCC THBD PCDH12 FGFBP3 MOSPD1 GARIN4 TMEM132C EPO BCAN GPATCH4 CFAP157 RCOR3 MORC3 POLD2 PRTN3 LIPC PNKP ZHX2 LILRB1 PLEKHA4 HNF1B ALOX5AP KRT73 VSIR CSE1L UBXN2B NLRP1 ATL1 SYMPK FZD7 ARHGAP32 VMA22 GART SHD NCF4 ATAD5 KRT6B RRN3 PPP3CB TEX13A CSF3 NTRK1 EVC FOXN2 TNKS RHOB PDCD2L FUT6 SSUH2 PMEL MAPK8IP3 GLMP CLIC3 ADAMTS15 PCLAF CYP19A1 LRRN4CL YY1AP1 FCGR2B KRT3 DPYSL4 MID1 PRRX1 KIN BIK UQCRC1 PIK3CD HBQ1 CRHR2 SYPL2 PDIA2 LILRA1 FASTKD3 NANOS1 DDX43 POLR2D UBE3A FERMT3 PRKCSH UPK1A SERPINA6 ESR1 PLIN5 SEC24B OR51B2 GDF10 MROH7 RBM8A OTUD7B CBX4 PRTFDC1 ANKRD1 STAC TGFBRAP1 PSD TNFRSF25 HSD17B2 FLT3 FERD3L MAB21L3 DEFA4 CTNND1 CD320 TGS1 POU2F1 LRP4 CDKN2D CRYBG2 TBL1XR1 HCN2 VMP1 PPP1R9B ODAPH AIDA ZNF148 GAD1 ATP10B C1R UPF1 TCF3 CENPK AURKA ATXN2L NCR2 CRHR1 SMC4 SOX13 POU3F4 MYH13 MPHOSPH6 TSC1 NPHS1 RNF207 PTPRJ NRBF2 EPN1 TLN2 CBR1 CAPG SLC17A9 VEZF1 MYOZ3 MKRN1 CYP2B6 COX6B2 SPMAP2 HTR3B CXCR6 SYNPO2L SLC22A23 ZNF213 MAP2K6 FOXC2 ELK1 TBC1D4 HES1 ARL3 HMGN3 CCDC77 IFNG ARSJ CCDC121 STAB2 CAMK2A MIA2 HYDIN SLC6A5 ASB10 C1RL OGFR ABO BCHE CFAP91 EIF4A2 GRIP2 JAK3 FASN JAG1 TUBD1 ORC2 CAPN1 SKAP2 IRF6 MCF2 TMED9 COL17A1 IQCB1 NCDN TLR2 CAPSL MTARC2 SYNPO PAX9 MOGAT3 NOL4 KRT86 WNT7B MSC UBXN10 TARS1 S100PBP MYO1C CD1D ELAC2 FAM111B FHOD3 U2AF2 FCAR KCND3 EDDM3A CALCA PAK3 FPGT MTMR2 RNF122 SYT15 DYNLT3 TTC22 ITGA2B PAWR UBR2 FTCD APOC4 CHRNB2 TOPORS SZRD1 GLUD1 CUL3 POLE2 GSTO1 NEK9 APOA4 PHLPP2 CAPN7 ST8SIA4 ARMCX5 CERS3 MYADM LILRA3 L1CAM SIPA1L2 PARP14 CAMKK2 ARF3 AKIRIN1 GIT2 ST3GAL2 ELF3 MFNG SLC10A3 NINJ1 CAPN9 UTP23 TIMM21 OBP2A TNPO2 ZBED5 INA GUCA2B CTPS2 CYP2D6 GATAD1 FGFR3 TARDBP MAP1LC3A MMP19 EPB42 ALDOB ALOX12 RASL10B CAMKV HOXD12 SNIP1 CD22 RBCK1 RAD17 RCOR2 PHACTR1 TRHDE TRA2B C20orf141 WLS ITLN1 RANBP1 MAGI2 KCNB1 SAT1 TMEM131 TNS1 GDF2 ZNF662 KRT13 TTC16 CRP FPR1 GDPD1 GAB4 ITGB1 KEL SLC27A2 PAK1 CACNA1S TMEM161A PGAP3 KNDC1 SP4 NKX2-1 RANBP2 ENAM FBLN5 ARHGEF4 AKAP6 FCHO1 CD1A INHBC NEUROD4 PIP4K2B TCL1A MTMR1 NPHS2 L3MBTL3 PRPSAP2 UTRN IBA57 FITM1 DLX4 INSL3 PTPN22 MT1X C5orf22 AGFG2 SERPINB13 EDRF1 FOSL2 HPCAL1 RAVER2 FGFR1 PRDX3 TNFRSF1A RHOD CARD10 KLHL11 ZNF446 TSEN2 H4C4 TFAP2B CDHR2 TIMM17A RASL11A LIPE TEX13B MICU2 CACNA2D2 MS4A6A GNRH2 ALDH2 SRSF7 TNNT1 C16orf46 TXNDC15 ZNF785 NTRK3 LHX1 PGLYRP2 POU2AF2 ZNF554 ADPRM

Column: 41419_2023_5788_MOESM3_ESM.txt--Unnamed_335
Caption: on five independent GBM expression datasets for all the human TFs [33] (Supplementary Table **S2**)  Supplementary Table S2
Genes (375): KRT35 SLC1A4 SPOUT1 TCEAL1 GAB4 SLC7A4 BCL2L15 DPY19L2 LUZP1 EMILIN3 P2RX5 H1-7 CYTIP TPM1 FZD5 IL15 KRT12 RIC3 CAMP ART1 THBS1 NFKB2 FBXO4 UPK1B GDF3 MELK ELAVL4 DMAP1 WNT9B NUCB1 FUOM GPR55 UTP3 CYP2S1 JRK CDK15 AQP5 LOC730098 EPC2 ZNF496 CNNM4 PSTPIP1 MAPK1IP1L CENPU FGF18 PAAF1 CTSO ALDH4A1 ADAM7 GPX2 ADARB1 CDH15 HAGHL RBM26 ZNF587 SRSF7 SLC25A17 SHD IRGC BCL2L12 GPR15 TEX11 INA DNAJC12 PRKRA FANCA CPN2 PIGO CD200 CATSPERG NPY2R TSGA13 BFSP1 DBT HSP90B1 CASP4 HCN4 ANPEP SETDB1 ABI3BP NXPE4 NTN3 CALY NAA10 BLTP1 RAB21 CNGA1 TCP11 GLRX3 KRTAP5-9 SPRING1 PADI1 RBM12B PHF8 GZMM CEP57 CREB3L1 CASP10 DGCR8 ARMH1 GOT1 UXT SULT1B1 ARHGEF7 CD300C IFNW1 ZBTB17 MYT1 ANKEF1 KCNIP3 KANK3 FBH1 PDCD10 KAT6B GPR17 VASP KRT14 OMP GSK3A FGFR4 RNPEP VBP1 AMER3 F2R VAPB HMGB2 MARK2 SFRP2 PANX2 TLR5 KCNS1 MRC2 ZNF768 CEP250 OMG CDH9 CRYAA CCDC77 MIDEAS SIPA1 ITM2B SESTD1 NAALADL1 RTN4R SCAND3 G3BP2 POU5F1B MAD2L1 PCMTD2 LRRC49 TRMT2A PTPN13 NAPSA JUN GIMAP6 CNBP ACOT11 ABTB2 ZNF474 DCT CREBZF WDR76 SMAP2 TUBA1C CARD14 ITGB6 SPATA46 ALX4 EXOSC2 CNTFR SCHIP1 C9orf50 NFRKB SPACA4 MTMR8 SACK1C NBN HNRNPU S100A7 CTIF CYP2E1 NCR3 MRPL14 PBOV1 CCNJ CUTC SCARB1 LUC7L HSPB3 DEFB118 HK3 NEDD9 COL4A1 NLRP9 CYP2A6 TCF21 RBPJL ITSN2 GP2 KCNE2 ZGPAT DKKL1 CHRNA2 CTNNBL1 DOCK8 LRP3 CCDC102A NPPC ZNF837 RNF126 ADAMTSL5 TPGS1 MAN2A2 FAM162A ABHD11 ZNF510 CIB4 FOXE3 POLR2B KLK10 ADIG SLC50A1 EPN1 NRTN PTGR3 ZFP3 TM4SF5 FCRL2 OPN5 FAM20B EPHB3 SIX3 PAFAH1B3 RTN2 MYOZ3 PPP1R18 PUS7L AKAP6 H2AP ZNF384 CD37 ESR2 NSD2 CEP44 STYK1 PLEKHM1 F5 SGF29 PCIF1 FCGR2B ADRB1 ARMC5 LIPG SERPINB13 TMEM50A DSCC1 LIG3 KLK15 GPC4 PTPRS XYLT2 ZNF559 CAPRIN1 SFTPB CLIC5 DYNLT2 APBB1 ZFHX2 STX16 ARTN ZMYM6 KLK6 MYCN ZNHIT1 IL12RB2 PRSS1 SNCG CYP3A43 TUB DCLRE1B RBM15 NDOR1 ZNF467 TAOK1 HSPBAP1 KEL KRTAP1-5 ADAMTS15 FUT3 RBFOX2 MTMR1 EPS8L3 TFR2 TSPYL5 RUNX1T1 MPP1 CTSA CRP GNAS TAF6L MAML2 KIF3C HOOK1 MRPL43 MARF1 HSD17B2 ZNF586 DIABLO COIL APPL1 PPP2CA NAB2 FOXA2 DAZAP2 RCOR3 ST8SIA3 PNCK POGLUT1 DNAJC4 ABCD3 RPS16 KLF17 LCLAT1 RBMXL2 SRD5A2 ACSS1 GRID1 CAPNS1 TP63 NDUFB7 ATAD5 ATG12 DNASE1 NOVA2 PAX4 THBS2 EDC4 TULP1 FCGR3B CARMIL2 ARHGEF16 NAV1 ZFPL1 GTSF1L OSBPL7 PRRG3 INSRR VDR PTPN12 VGLL1 PABPC4 CDHR2 BSND TSC22D2 FAM181A PPP1R10 NFATC2IP ZNF839 DPF3 PEX11B SPPL2C UBE2A NOP56 PRKCZ LMO1 PRLH STARD10 NUP160 MLF1 NSMF SCP2 L3MBTL1 TWF1 A4GALT KCNC1

Column: 41419_2023_5788_MOESM3_ESM.txt--Unnamed_336
Caption: on five independent GBM expression datasets for all the human TFs [33] (Supplementary Table **S2**)  Supplementary Table S2
Genes (375): FCER1G FCGRT ZNF205 ARK2C BCL2 SS18 GDF15 TFF2 CAND2 DCLRE1B SSH2 KCNB2 PGLYRP3 ATOX1 CAPN9 GPM6A NLRP13 AFDN SAMD14 OGFOD3 CLEC7A CHAMP1 TSC22D3 CPLX2 ADGRF4 ATG12 ZNF581 OPN5 KRTAP13-1 LBX1 PHF21B BCL7C SCN2A BEX3 TEF TNNI1 PTX3 MOV10 CENPK CFDP1 RPGR GPR15LG ADM ITGB3 CREB1 NIPSNAP3B FUT5 ETV4 KLC3 CUL5 CAPZA1 PAM NOL11 COL19A1 MLPH HPX DMRT1 CDK5R1 HOXB1 ANKRD13C SLC27A4 MACROH2A2 MAP2K7 ABRAXAS2 NEMF LILRB5 TEX13A TEC ZNF565 BRD9 MYF6 EHD3 FURIN CBFB SRSF3 EPB41 UBR3 DNAH3 GMPPB C11orf58 SEC11C HCRT HES1 CAMK2D ADRB3 BCL2L10 DEPDC5 ELOF1 CDC23 ZRANB1 ETV2 SMURF1 PLEKHO1 SSX3 EXOC3L4 CCL20 UQCRFS1 PRLH ZNF609 DMRTB1 LRRTM1 CELA3B LPAR2 UGT3A1 BARD1 CHAC1 CLEC4G GP9 ELOB CPZ TSPO CCK KLK2 ATP13A4 EPHA8 SLC26A2 SLC22A6 RNF121 MAPK8IP3 MYO3B LDLRAP1 MTERF3 CSNK1A1 URB1 NTRK2 MMP26 TMA16 KCNQ2 GUK1 HBE1 PRP4K SPOCK1 PLLP RMND5A RPS17 FETUB NARF RENBP ALG9 ZNF300 GNAO1 FOXI1 LBR FUT3 GRIN2B CLDND1 LUZP1 IL1R1 NGF CLNS1A ITGB6 COL17A1 PPIC TMPRSS2 GRM4 ZBTB45 NDST4 RUSC2 LGALS12 THBD ZNF646 EMSY SLC4A1 BARHL1 HTR6 CKM EPS8L1 INTS6 BCL2L11 CIMAP1B P2RY2 OPRL1 TSPAN4 VPS35L DLX4 CLCNKB MED12 SLC10A3 TREH MPZL2 CLEC1B RAB13 PIGR ACAP2 SERPINB5 PHYHIPL TREML1 SLC4A2 TEAD2 SEC23B ZNF160 CNTROB KRT83 PUF60 GZMM SACS KRTAP11-1 TRAF1 SP100 ASGR2 PRKCG F13B PSEN2 ILF3 GRIN1 PRSS22 GSG1L C1QB PSME3IP1 RNF24 FGF3 IGHMBP2 GDNF VMO1 SLC19A1 ASPHD1 LRRC1 MROH8 SFTPC INTS12 TRIM10 RGS12 ZNF346 H1-1 ZFP2 SPAM1 EFCAB12 DESI2 TLK2 CDC6 CRYL1 GAS1 GRK2 C20orf141 GSDMB ABL2 CETN3 MYH10 POGK HTR1B SCT PPP1R14B SIPA1 CDV3 PI16 SERPINB13 TSGA13 FAM120A HERC1 TSN DLEC1 NAPA MRTO4 MAPT PRSS12 MAP2K3 POLD3 RBM25 KLRB1 PRRG2 DNHD1 DZIP3 PRKG2 VASP MYOT PCBP4 BMP1 IL19 ANTXR1 KCNC2 SLC24A1 TWSG1 PDPK1 RPA2 CD1E JAK3 SH3BP1 DPYS THAP2 GEMIN7 BMP2K DIPK2B ABCB11 SEMA4F ALDH5A1 RAB33A KRI1 ARHGEF4 ADAMTS17 TFAM NRXN2 ECEL1 GPR68 SMTNL2 C3orf70 C1QTNF7 OR4D2 KSR1 S100G DNASE1L2 TMEM181 PRLR PDCD11 CCKAR FPR3 CD5 TACR2 CER1 SBF2 CCDC134 CASP2 MRPS15 MRPL11 TRPV4 TSC22D2 CD53 ZNF3 IDUA KLK7 DHRS12 FOXH1 ARMC5 CCDC185 KCNH1 SSBP2 CTAG2 NR2E3 OPRD1 FAXC SNX12 MROH2A DPEP1 STK40 RNF130 PRM3 RGS9BP SLC25A34 NFKBIL1 HSPA4 MAPKAPK5 SETD1B IKZF2 MRPS21 AVPR1B ADCY10 BRD1 DIABLO POU5F2 COMMD6 CPB2 CETN1 SARM1 VCPKMT MRPL46 OR10C1 DDX49 SH2D1A SLC14A1 CCDC62 TRIM67 NALF1 RAD52 TNXB NETO1 RELN NAP1L3 ARNT TSACC NCAPG ZNF623 CUL3 KCNAB2 F7 PRRC2C ALOX5AP

Column: 41419_2023_5788_MOESM3_ESM.txt--Unnamed_337
Caption: on five independent GBM expression datasets for all the human TFs [33] (Supplementary Table **S2**)  Supplementary Table S2
Genes (372): TMEM174 IL1RN NADK HTR2B AGER CRNN CSMD1 SLC52A3 FZD5 ACAP1 CD63 MORN1 SLC43A1 GEMIN7 COL17A1 SLC20A2 HGF TYRO3 SPRN MCM6 SYNGR1 ATAT1 BANP ORAI3 AVPR2 CAPS SEC61G ATG4D BRF1 ZNF394 SEMG2 LARGE2 RARA HUWE1 TMEM214 LAD1 TFIP11 ADGRG3 TNFRSF10D KCNH4 PSD DCAF8 TCF21 MORC4 PI4K2A BNIP3L ATG12 FOLR3 TRPV1 MSR1 TNXB CCDC7 YAE1 VWA5B2 JAKMIP3 MAGI1 EVC SPMIP5 MED25 ARHGAP12 ZNF304 TMBIM6 CASP2 JAM3 PLAT POU3F3 REPS2 GP9 DIRAS3 SLC12A9 RNF135 STH RGS19 POLR3G POU2F2 FSTL5 ABCC2 AGO2 SHANK3 TPD52L1 CIDEA GPR55 FARP2 ZNF862 PLD2 SMPD3 DNHD1 CDH17 CPLANE1 GYPA LYPD4 FUT7 GPR135 CST11 NSMAF PDPK1 TEX13A TCF3 ZBTB12 CDX1 KLRD1 PUS7L COQ3 ATN1 AKAP9 PRRG2 HCN4 KRT76 SPMAP2 IVNS1ABP NRG1 TRIM24 KMT5B CCL17 LRRC56 CAMLG HLF DHX34 ALLC ORAI2 PIGO DNASE1L2 RND1 GGCX HERC1 PADI1 BUB3 DNAAF3 USP13 NAGK PADI3 BSN FES MCC UTP14A SPP2 SGSM3 TAPT1 TSC22D1 GLP1R DYNC1LI1 NR5A1 RPUSD2 BRD4 TMEM63A SLC1A5 CXCR5 SHCBP1 ZNF695 PSMC5 CARD14 MYOZ3 SPACA4 SLC39A7 IQCF2 PBX1 C14orf180 WASF1 MOB4 B3GNT3 TIMP1 HP1BP3 RPL36 PPP1R14D ASL IL1R1 INO80D SAG TNNI3K IFT81 RNF138 POGZ YIPF2 TFAP2C ZNF564 WDR7 FGF6 WNK4 NOS1 GPR20 SLC22A12 KCTD18 PITX3 ANKRD28 OSTC GOPC PRKDC TSPO2 LILRB1 GLYCTK DNAJC9 DDC RTEL1 CFAP157 PYY ZNRF2 SSPN C8orf33 ODF2L SREK1 PSG11 CASZ1 TOX3 B3GNT4 NIPBL PGLYRP1 KDM4B NRG2 PLOD3 POLR2A CTSE KCNH1 SLC22A6 CD200R1 ATP1B3 MATN2 ATP5MK BCCIP GRIK2 NRCAM SLC30A2 TMEM267 FOXP3 SCP2D1 TXNL1 NEK4 NAAA SMC6 KIF1C MASP2 PRX TAF8 DND1 C3orf22 STIL LRRC4B PPAN KDM2B SLC2A5 WNT10B NKG7 NRL WRNIP1 HDAC4 KIF14 ZNF708 XPO4 ABHD17B GAL3ST1 GALK1 CELA2B SOX4 NACA2 PRKCI CYLC2 GRM5 KCNJ3 ANXA10 HACD3 NEU3 NUMBL HEYL FASLG HUNK PCLO EDC3 LIMS3 TSPYL2 DSCAML1 APOC3 GIPC3 FAM110A SAMSN1 GFPT2 PDIA4 VCP CELF4 SPATA32 KCMF1 SRSF4 RBM4 ODAD1 EZR KCNRG MAP4K3 MTNR1A AGFG2 KCTD5 ATXN2L GTF2I AMACR SIRPD ETAA1 ANO9 EDC4 AKAP7 SLC28A3 MYO15B GRK5 PTGER1 HNF1B MTMR8 LRRC75B HUS1B CPA1 H1-3 SIGLEC7 KCNH6 CXCL16 PYGL UQCC6 STAT6 OR10H2 SMARCA2 DGLUCY CAMTA1 YPEL4 ABCB5 MTA2 TRPV4 MEGF11 WDR33 TRAM1 BANF1 ABCD3 LRRC31 ANKRD1 FUBP1 PMEL SDF4 EPOR TMEM67 EIF3B SH3BGRL3 PFN1 CD300C SNTA1 USO1 BMP1 FRY SLC6A4 PALM UGCG GABRA3 DLX4 RBAK LY96 RAVER1 OGDH C3 CCNG2 HEXB H1-1 RAD54L UCHL5 RAB21 MINK1 SPIB EDDM3A ZNF775 ISOC2 MCF2 TSGA13 FAM169A MBD2 RAB11A C6orf141 ENO2 GSK3B ING1 FRS2 BASP1

Column: 41419_2023_5788_MOESM3_ESM.txt--Unnamed_338
Caption: on five independent GBM expression datasets for all the human TFs [33] (Supplementary Table **S2**)  Supplementary Table S2
Genes (366): NEUROD2 CDHR1 IFT27 SLCO1A2 MYO1F TLR6 EIF4EBP1 FASLG ST8SIA4 ZNF706 RBP5 FOXP3 LGI3 LILRA5 FCRL3 WNT2 NOX1 PLCB1 SP1 CYP11A1 MYH1 GPC1 CCT8 PRKG2 CEP57 TULP2 EXOC3L2 SQOR SERPING1 TACR2 CCNC ARHGEF4 SPINK4 SLC5A4 PNO1 SYNGR2 PSKH1 TNFSF12 FSCN1 SLC25A37 POLR2A NCOA2 BTRC STK38L CLEC4M NAT8 HBM DMAC2L SLC26A8 RBM15 LYZ LTK PADI3 MIDN ERI2 ACOT7 PEX2 CDC27 C2orf81 LPAR4 CCNA2 AASS NKX6-1 EVC FYN RANBP10 TMEM88 FHL3 ZNF25 DPEP3 HTR7 GEMIN6 ZNF333 TBX19 EMSY CPA5 UBXN1 CD2AP CD63 SPX NR4A1 SPOP PTER UGCG IL22RA1 FGFBP1 C5orf46 SRSF7 GINS2 SEMA4D TRPV6 PGAP4 KLHL20 FXYD5 COPS7B HEPH ACE ASIC1 DNAJC5G CALB2 PLXNB2 SPAST ZCCHC14 ZDHHC22 LMTK1 GHRHR PRG2 GLT1D1 EIF5 PCBP4 SLC35A2 IFNB1 SH3GLB2 ST7 UCK2 ANAPC10 PARP9 RAB33A FAXDC2 ERBB3 TMPRSS4 PTGDR2 ATXN3L TASP1 SLC16A4 OR10J1 FUZ APOBEC1 HPCA CASP12 TRIM40 CD79A HYAL2 SMARCE1 NEUROD4 CNOT6 HGF WHRN PTGES TNIK ROR2 PKM CYP4A11 KDM6B GLTPD2 KLC1 CELA3B PTGIR DNAJC16 SRCAP CEP250 MID1 KCNH4 OXCT2 NT5M SHMT1 GDF15 MAD1L1 RANBP3 SLN POLD4 CRYBB2 MYL1 PCDHGC3 LZTS1 HTR3A MAGEA12 ADIPOR1 HNRNPD SUV39H2 KRABD4 CHRNA3 NPFFR1 KIF1A RICTOR ETS1 APBA1 CST8 LRRC8E GFRA4 SLC35F6 KCNJ5 MPPE1 SVOP DEPTOR RSBN1 MUC5AC ATP7A SNAI3 CHAF1B F10 WHR1 RHAG MCM3AP EHD4 MUSK SHC2 TUBA1C DEFB1 RBBP8NL FILIP1L CDHR5 KCNC1 SLC35E3 SIX6 PCSK4 SRSF11 TEKTL1 DHX34 GSC C2CD5 PELI2 GPRC6A UBAP2L WDHD1 DNASE1L2 TMLHE TPRA1 PAK6 POU5F1B TASOR2 LCN1 E2F8 TMEM25 EFEMP1 VKORC1 HLA-DOA FLNB DLG4 REPS1 DPF2 CDC42BPG TYR CTDSPL2 STK40 PIK3C2B NR2C1 PARVG TNFRSF17 PRRG1 DEGS2 MSLN GPR65 YWHAG IL16 NTSR1 DNM3 PUM3 KHDC3L LAG3 CALCR WDR97 FUT3 LST1 TMPRSS2 MIER1 SH3BGRL3 TUT7 RAET1E SPOCK3 FBXO34 MRPS15 GAPDHS KBTBD6 CNR2 KCNN1 CEP85 CACNA1A CASP7 ADAD1 REV1 ATP9B GATA1 SLC22A8 RBL1 DRD2 TASOR ATM MCEE FSCN3 PCNT HROB PRPF6 ARHGEF2 RBP2 ACVR2B KCNH8 APOC4 INO80D MAML2 ATP2B3 YIPF2 LTB4R2 MPDZ CFAP20 TGM3 BCCIP CDC25A TBPL1 CYP3A43 MUC3A PADI4 KALRN VTN LIN9 LHX1 BMX GARIN4 TUG1 RAD1 ZSCAN21 APEX2 SBSN CYFIP1 PRDM10 CSNK1E FGR OR3A2 PCDH17 CEPT1 SETD2 SPAG9 H1-5 CLSPN DLG2 KLF9 TMEM204 TFAP2B PROKR2 RPP14 TBX21 CYTH4 DDX18 GSTA3 INSL3 MIA AVPR1B MUC5B YES1 SLC5A7 ACSM1 CDH20 C3 SCUBE3 CLNK AMMECR1L MRPL50 TIMM50 CUL2 FGF21 ECE1 CASP10 C3AR1 RAB25 PIP5K1A TJP1 GPR20 PDIA2 HDGF SOCS1 IFI16 IKZF5 STXBP6 OR51B2 PKDREJ DTNB

Column: 41419_2023_5788_MOESM3_ESM.txt--Unnamed_339
Caption: on five independent GBM expression datasets for all the human TFs [33] (Supplementary Table **S2**)  Supplementary Table S2
Genes (367): SLC30A2 FSTL4 BICD2 UBAP1 IQSEC3 SIGLEC1 ADAM12 C20orf96 NLE1 EDC3 DET1 NTN3 SMARCA4 MEPE KDELR3 CYP2A6 PRSS50 C3orf22 LAMTOR3 AGRP U2AF1 TP63 THPO ZNF512B VPS16 SLC17A4 ZMPSTE24 KIAA0408 UBXN1 HYAL4 PCDH11X THAP9 ZNF141 CCL23 ARHGAP42 TEX11 DENND11 RP1L1 KCNB1 GPN1 TACR3 KCNK5 EFR3B MSN SCN5A CLDN11 ANXA11 TUT7 KDM2A TMCC2 IPO13 MROH2B SMAD2 CRB1 LRFN5 PCDH8 CCNB1 PLEKHG5 TSPO2 SPINT1 GUCA1A DNAJB5 TRIM33 CD209 CNR1 URI1 ANKRD33 RALGPS1 MPPED1 HS2ST1 NTNG2 CTSG CPA1 CYP4F12 ABCG4 AGXT2 PM20D2 RNF122 CD6 ZNF605 LAMA3 EML4 DCAF17 CA3 LNPEP SCN3A GPRC5D AGER EMSY DENND4C LILRB2 C1orf115 MRPS31 CLNK DOCK6 OGFRL1 DEDD EGFL7 OPN1SW AP1M1 MUC4 TMEM80 S100A13 DPP10 SNRPB PRTN3 TMPRSS6 LEPROT FYN FAM177A1 MS4A3 EXOG WIZ P2RY11 EPB41L1 GRK5 DYNLT1 AK2 LRRFIP1 DLK2 EDA PON2 BSND SLC34A3 YPEL1 RCSD1 ATP2A3 OOSP2 PYGL CD1B SOAT1 CAND1 CASR F2 SCAMP1 EVI5L IFNG AFAP1 PRRT1 CALU TNFSF14 USP30 BBC3 TMEM109 COL6A2 FAM110B ARHGAP15 RHAG HPN HOXD13 PLEKHO2 HAS3 GALR2 COX11 COXFA4L3 POLR3B SULT1A2 FLT3 LCN1 HERC1 ABCB8 OBSL1 SYNJ1 TRIM62 TSR2 TM9SF4 F9 PAQR8 FUT3 SLC16A3 DAPL1 RPS6KA5 WNT11 INPP5K RCOR2 ZNF559 SPINK5 CRYBB3 LBP CXXC4 CEP83 CPNE1 BAX APOA5 CRYBG2 GPX2 ZNF562 RECQL NYAP1 NF1 FERMT3 TCF20 AP3D1 TM4SF4 FGF17 SPPL2A ACSF3 SEMA3G MCOLN3 PARP9 CHST2 COQ4 THEMIS SUV39H2 ZNF84 STAB2 HERPUD1 FBXL6 DLG5 ZNF823 SYBU KCNQ3 DICER1 NEUROD6 TNFAIP6 CD151 ACRV1 TOX3 TSACC PATE1 CYP11B1 ASB10 GBX1 UBXN11 ZC3H4 B3GNT8 RAB17 NXPE1 NKX3-1 SOCS1 WNT8B FAM124A ABCC2 LSM7 ADO DNAJB12 GRIN1 GPR25 SUB1 OR3A1 GTF2E1 UTP25 USP39 PSCA CCDC186 VENTX ZBP1 TMPRSS4 H1-7 MVK CHML XBP1 KRT83 PBRM1 NOP56 KCNS1 FEV SLC16A1 GM2A CPA5 DPP4 SLN SYN3 FRMD8 PELI1 SUPT7L SACK1F COQ8B PDE1B PRP4K TIMM44 RPS17 TBXAS1 GIP TDG CHSY1 ANKRD39 KCNJ15 TRIM68 ZNF12 AGGF1 ATP2C2 RAB4B CCDC102B DBP SNAP25 ZDHHC22 RNF112 AMDHD2 VTCN1 NPM2 ZNF775 NSD2 ZNF174 PTPA RBCK1 TGM2 DHX34 C1S IL4 ZNF414 RPS6KA6 CBX7 PAX4 PDIA2 NID2 SON GPR37L1 PLK5 IL24 GRM8 MXD1 SULT1B1 KPNB1 SLC5A2 DNMT3B HTR3A TPST1 AUP1 IFNA8 TEAD2 SLC25A37 POU5F2 LY96 ASPNAT ZNF366 ZNF358 C11orf16 CCDC120 NFYA HELZ2 BCL7C RFX1 MTSS1 NRROS SPRN IL16 PLA2G1B MN1 RIMS2 SKP2 GARIN4 GINS3 FAAH2 MVB12B PTGIR CCDC181 PEX13 ITGB4 FAM234A HSPB9 TMEM255A MFNG MS4A7 GRAMD2B MS4A6A CNGA4 FZD3 HDHD2 HMGN4 COL26A1 TUBGCP6 C3AR1 PTH2R WRAP53 GCKR TRIP6

Column: 41419_2023_5788_MOESM3_ESM.txt--Unnamed_340
Caption: on five independent GBM expression datasets for all the human TFs [33] (Supplementary Table **S2**)  Supplementary Table S2
Genes (371): TBC1D2 TCF3 CAT FABP1 NIPBL TEKTL1 GRIN1 CTSF OSBP2 CLEC1A MVB12B KCNE4 PRR23E CA12 NR1H4 PRKAR2A MEX3A MSH3 C11orf42 OR10C1 KRT74 ZNF346 RAB5IF LDHC KRTAP5-9 COL5A1 WDR1 UAP1 CPA2 PRPF4 RNPEP HUS1B NUP153 PLXNA3 PLA2G2D CCDC32 PSG4 SLC61A1 PHC3 NHERF4 ZC3HAV1 DYRK3 NEUROD4 DUSP9 MAGEA8 CA6 PI15 UFL1 CIPC PLA2G15 MGAT5 TMEM248 PGBD1 FGD1 PXK GLE1 LSS MNAT1 BPIFB2 CYP1A1 ADCY1 ITPRIP RNF144A SYT13 ALG3 PDIA3 SIRPD SENP1 BCAT2 KCNJ5 ATP5IF1 IL17RC OSBPL7 FGB AMOTL2 NAT16 YPEL2 GALNT10 POGLUT1 PLIN3 POR CALCA NECTIN1 FOXA1 ACTL10 DAP3 DGKI RTKN2 STMN4 GJA10 GDNF BORA GUCY2D LRRC8A DHRS3 ZNF213 KIAA0408 ABCC6 ASB1 BPIFB6 P2RX5 IL12RB2 FUT1 CALHM2 TMEM97 CELF4 TM2D1 MUC13 INSL3 CLCN7 HAPSTR1 ARMC1 CCDC68 MED15 CDH7 HRG IL22 CCDC7 TMEM259 MED25 KLHL11 POLD3 DIAPH2 CAV3 DIPK2B SNAPC1 NGB SHC2 INIP TNFSF9 GPD1 TNNI1 ZKSCAN3 KIFC2 GPR161 CEACAM19 USP30 ANKRD24 SOCS5 UBAP2L EHMT1 PIEZO1 CBX2 SLC5A2 YPEL1 FERD3L GTPBP6 ZSWIM9 KRT73 H6PD APH1A AP1M2 YPEL4 CCDC177 KBTBD7 GALC CELA1 CREB3L1 CRHR1 TYROBP CUL4B ALOX5 IGFALS SPP2 MYBPC3 ADAP2 ZNF407 TMPRSS2 FSTL3 IFNA8 ARIH1 PIK3IP1 KIF5A APOBEC2 MYO1E TAF6 MERTK NYX TUBE1 NKX2-3 TRPM1 NPR3 MMUT SGCD RSPO2 MAPKAP1 BNIP1 GSTA1 ZBTB7A ZNF180 NCR1 RAPGEFL1 NTAQ1 MATN4 GINS3 DNPH1 MLXIP RAD17 METTL8 ZNF490 PLXND1 ZCCHC10 CDHR1 FAM20B CCL27 VCX2 CCT6A KCNMB2 SEMA6C CDKN2AIP HCN3 DBF4B NLRP1 B3GNT5 SOX8 GALNT14 HDGFL1 CCKBR FOXP4 PLAC1 VWA3A SMAD5 NLRP2 EIF3G SEC31A CNR2 URM1 MFSD1 IL25 RFPL2 NTRK1 RPL23 NEK11 MIB2 RAB27A POLR2B FAM234A TPSAB1 MTSS1 HNF4A TCL1A CKAP2 C5AR1 ATP2B1 PRKAR1A THSD4 GP5 SLC28A2 METTL4 MSN KCNH6 CYP1A2 RPL37A AS3MT IL4R MAP3K4 HHLA1 PTCRA MAPK15 MYH7 SFTPB PPP2R5E MAP3K14 BMPR1A CHMP1B HMGB3 NKX3-1 LUC7L3 RFESD TNFSF8 PCSK2 GRIN2B KLRD1 DNAJC27 ZNF133 ELL2 SPARC LMTK3 SAMD10 NECAB1 RPS24 EMX1 HMGB4 NEK10 CDK3 TRMT61A TNFRSF1A RAE1 MROH7 NTRK2 S1PR4 KCNN2 ANO2 RTEL1 KLHL7 PFKM C15orf62 PAX5 SENP7 SGCZ ATAD1 RAB40A BRD8 NMT2 DOK6 GARRE1 OR2L13 CACNB1 SOX21 RNFT2 APC2 SOAT1 NCOR2 ADD1 SETD2 NT5E NEMF PPP3R2 HTR4 C5orf46 CDK15 COPA ZNF572 BBIP1 LRAT CEP95 DRP2 DPT PCDHGC3 PRM1 BFSP2 APOA5 SERBP1 EXOC3L1 G3BP2 IL27RA HNRNPLL HDAC1 NFATC3 TLR2 MYCL DLK2 PKLR RXFP2 MPP2 PROZ SMTNL2 ASB12 TMEM270 EIF2B4 MBOAT2 CLEC11A MSX1 RGS10 ZNF580 PGGHG GPR31 TREM2 ZNF276 BEX1 ASCC2 POLG2 SLC9D1 CXCL1 ADSS1 GUCA2B MOGAT3 KLHL23 BAIAP3 SCUBE3 PRKACG

Column: 41419_2023_5788_MOESM3_ESM.txt--Unnamed_341
Caption: on five independent GBM expression datasets for all the human TFs [33] (Supplementary Table **S2**)  Supplementary Table S2
Genes (360): ARG2 KLK12 ADGRG1 HDAC4 ACSL1 ALG5 DNAJC22 VEZF1 NAE1 CLEC5A PIGY TYROBP DSCAML1 ADPRM SETD5 IL6ST FAM151A SYT12 KLHL35 DRD3 ELOA SNRPD2 TUBGCP3 SPPL2C RTL6 CCDC34 KRAS LHX4 TM9SF3 FYB2 SERTAD2 DCTN5 CDKN1C CARMIL2 SACK1E SYNGR3 DYRK2 GPRIN1 SMARCA5 ATRX ZMYND11 HAGHL CEMP1 IFT122 ZNF318 SLC18A3 HRG ANK3 ATP5F1C TEX13B MAMLD1 THAP10 LYL1 ADAMTS15 TRPM1 CCDC13 HAVCR2 SAP130 TMEM129 TUFT1 GRK1 ASB13 UTP14C OR10H2 ADGRG3 HNRNPM EDEM2 NMUR1 IFNW1 EIF3D SPRN GPR19 CCNT2 SNW1 KITLG LAT2 NAGS CPA2 MRPL9 TPT1 ATXN3 APOA4 BDP1 AGXT PGLYRP4 SLC39A8 NFATC2 RGS11 ATF6B CD8B BPIFA1 C4BPA SFRP5 OSGIN2 PARP10 RPL38 NACA CFAP100 EFNA5 BIRC5 LEP LAMB4 RPL24 CPN1 GP2 BPIFA3 TCP11 FAM217A SLC35A2 WDR93 GAR1 STIL HTR6 TMEM222 FBXO7 JPH3 MTSS1 WNT6 LENG8 PAK4 WAC BAD KHDC3L MTF2 ACSBG2 GSC MYOM1 CHCHD5 CYP2C18 TSR3 SREBF2 ATAD1 MMP27 P2RX6 ADGRE3 PAPPA2 OR2S2 PCSK2 ANKRD60 PRM1 AP1M2 CCDC134 ZNF467 TCTN2 IL19 STRADA ZNF830 DCD GMPR2 ZNF280C TSEN54 UGT2B17 SLC7A7 PHEX IL10RB HAPLN3 TANK ELMO1 NFKBIL1 TBC1D9 LRIT1 PHETA1 SLC49A3 MPP3 MT2A GPR26 HPN RPL5 CDH8 TRAM2 GALM UNC93A IKBKB ZNF804A MYOG TSSK3 NCKAP1L SLC2A4 RAB40AL FNDC3B EGFL7 OR2A4 PKD1 MANF SMURF2 ERP44 SAMD10 FBXO11 MYO19 SEC14L1 KEL GNB4 ADM2 EXPH5 SAFB2 FBXL20 KCNK2 DDO ABI3 SSX1 MAX THRB STX10 COL6A3 IGF2BP1 TNFAIP8 LLGL1 NADSYN1 CALCOCO1 CCSER2 MEX3A MUSTN1 PLD2 EIF2AK1 LMAN1L SGCA PCDHGA11 DMBX1 SOD2 NFATC4 BRWD1 TRPM4 ZNF160 MAMDC4 MTCL2 DOK6 PCSK7 KCNC1 OTUD7B STOX2 ZNF624 VPS53 ADH1C PGAP6 TPO YIPF2 FAIM2 RPL3L MTPAP SSR2 RNF166 CDK11A OBP2A RXRB FUT7 GPR137 GJC2 CD93 SLC2A5 KRT24 ZC3H7A ZSCAN32 TIGD3 EIF3B ZNF304 AVPR1B GDF3 ME2 IL9 ABRAXAS1 SGK3 FKBP14 HGF SPACA7 PPP3CC TBC1D21 TNNI2 TRIM50 CNTROB FOXA2 NLRP2 TESK1 HIVEP3 TPST1 EEF1D STPG2 SASH3 FGF23 ESRRG FANK1 MMP11 PNLIPRP1 MATR3 IGF2BP3 BCAT1 NHERF2 TDO2 SLC17A7 MAGEA10 HAPLN4 SAMD4A HAND2 H1-3 CERCAM ZNF426 SPRR3 CRB3 ZNF646 ALS2CL VWA7 MTHFD2 HOXC12 DUSP26 PITPNM3 B2M OR10C1 TRIM3 SLC52A2 PIK3CB GK2 PAX7 A1CF MED10 BEX5 CNGA1 ZNF253 MPZL1 P2RX2 ZRANB2 CACNA2D3 PRODH2 PPIC MTCL3 POC5 AGGF1 ATOH8 TPM4 KANSL1 RBM34 KRT19 GJB5 TASL IRAK3 TNK1 GGN KIF11 SRM CRHR1 CLPP KIFC1 FUT2 KHDC4 ATP13A4 H1-1 RAPGEFL1 E2F1 PCLAF TNIP2 RNFT2 DIPK2B SOFU1 BUB3 MAPRE3 NUCB1 PLEKHA6 DNAJC25 OSBPL7 DRD4 ASPG CEP89

Column: 41419_2023_5788_MOESM3_ESM.txt--Unnamed_342
Caption: on five independent GBM expression datasets for all the human TFs [33] (Supplementary Table **S2**)  Supplementary Table S2
Genes (368): MROH7 TMEM219 PIK3R4 CLN6 MPO DDX49 CD79A LPCAT1 MUC3A SSX3 PAX8 NOS1 ADAMTS17 DNASE1L2 CD164 RAE1 MUC12 RBM48 RARS1 USP4 IDO1 SLC10A1 HOXA6 BBOX1 PAN2 TRIM17 IFT56 PRSS1 SBK1 TTLL1 TMEM140 GPR135 TCP1 GAGE1 JRK HIPK3 XK FGF5 CCL21 AKT1S1 KCNQ2 DCLRE1B DMWD TSLIG2 MYBPC3 ITPRID1 OR10H3 CNOT6 FUBP1 CASP9 SOAT1 NFIC B3GNT3 ZNF507 KDM2A KRT38 ZNF136 PICALM NENF HM13 MTSS1 BPIFB6 FXYD3 COMMD4 KAT7 SPAG11B HTR5A PRL SPTBN1 TTYH2 CXCR6 KCNN1 KRT17 MSH2 ZBTB44 MSL2 LDAH TP73 C11orf24 ACMSD ADRA1D IL36R TIMCC NAP1L1 BCAM GPIHBP1 PLCB3 SLC25A20 LGALS4 HSP90B1 PTGER3 KSR1 BICDL1 FNDC11 TAF10 FBXL16 NT5M XPC KIAA1586 LGALS1 KLK13 C2CD3 RB1CC1 CHMP7 SIM2 FAM53C NOXRED1 RAB38 ICOSLG CERS6 SGIP1 KIF5C CEP70 LPIN3 ATP1A4 CFAP45 SLC14A2 POLR2A ZFR2 ALDH3B2 SMARCA5 RPLP2 SLC30A5 FCHSD2 CD9 GOLGA2 SLC39A8 PVR PRKCB ATOH7 H2AC4 POLR1B PI16 ANKHD1 TOM1L2 TFF2 SLC25A53 IL37 GPR68 STC1 COLGALT1 UQCRH CSNK1G3 FOXO1 SEC63 PMM2 PHYKPL P3H1 CLEC10A MTA1 SLC9D1 C8A NHERF4 UPK3B SRRT DHX29 HAUS2 SLC24A3 GNS CHM TPCN1 FGFBP3 WDR59 POLH FASLG SPMIP9 NGRN CRHR1 C11orf87 XDH GIPR GJA5 MAP3K13 CYP2A6 SLC45A2 NKIRAS1 PRR13 ATAD2B CDK13 PPP1R37 MT1X CLTCL1 NLRP7 EDNRB GART DDX56 NEDD4 WNT5A CEP112 S1PR2 DDX24 PLEKHO1 TMEM185A COL27A1 LRRC3 L1CAM CIZ1 HADHA STAB1 TRPV3 TBX10 PNPLA3 PRKAB2 HNRNPC CCNO SPINK1 SNRPA SUPT16H MED17 CD70 ERVW-1 CRACDL OPALIN SUN5 NSUN3 SERPINA9 TNNI1 CYP2A13 EPB41L5 API5 CDHR1 ACTN4 TEX13A C14orf132 KLHDC7A CTC1 SOCS6 NUP42 EML2 SLC2A2 ITPA TSPAN32 QTMAN SWAP70 ARPC1B FGF18 OPRD1 S100A6 SSX1 GDF3 CROCC PLXDC2 SMCR8 NR2F6 DEFB118 LRG1 KBTBD6 CIDEB PPP2CA ADH1C GK MRGPRX3 GSDMB TAF12 HEXD TMEM41B CALCA PHF20 JPH3 SKIC2 SERP2 GPRC5D UBA7 ACTL6B ARMCX3 MCM3AP DCLK1 DDC HEATR1 RASL11A RHD TAOK2 NHEJ1 OSBPL2 MESP2 ARHGEF12 TLR8 ANO9 LYPLA1 EXOSC1 LRRC8B ISLR GDAP1L1 FAM222A TMEM40 SMOX CAMK1G PTN SEC24A DERL1 CEACAM19 GRIP1 SYNJ1 FOXE3 YAE1 ZNF248 UCN2 TTR SEC62 SYVN1 E4F1 HNRNPH1 IL27RA DDX18 CCDC66 MAP4 MFN2 INPP1 ADCY1 CYP2E1 DRC1 INSL3 FSTL4 DYNC2LI1 BOD1 BPIFA2 ZNF639 PLA1A LRCH4 SSR4 OVOL1 SPHK2 ALG3 HES6 SLC2A9 SMC2 C2CD4B SEC24D PRDM8 BCL2 IKZF4 PLIN2 RGS6 SSR1 TPST2 IFNA4 FGFR2 B4GALT3 RBBP8 AK2 FBXL20 PHKG1 EVC2 TUBB6 CAMK1D TMPRSS2 ZSCAN9 PRPS1L1 UBE2K USP20 HYCC1 GABPA AIFM2 CCER1 UNC45A R3HDM4 CTCF POLN QTGAL RBMS2 SULT2A1 GDPD1 SART3 CCNP OR2F2 LY6G6D PSG3 AMN

Column: 41419_2023_5788_MOESM3_ESM.txt--Unnamed_343
Caption: on five independent GBM expression datasets for all the human TFs [33] (Supplementary Table **S2**)  Supplementary Table S2
Genes (361): ADAMTS7 LGI2 GALNT16 ABHD16B AFG2A GABRQ UBN1 AKAP10 H2AC18 DNAJB4 SLC6A11 TPSG1 GABBR1 SOCS6 VAMP8 BAZ2B TGM4 HERC2 PYY BICRA AMZ1 CD164 IL22RA1 EXOSC1 CDC42BPG SLC24A1 SPAG6 RTN4RL1 ZKSCAN5 SPC24 TCF7L2 ORC1 WDR90 NAP1L1 DAO CYP2A6 DSCAML1 CEP89 TRIM54 CCDC85B NRXN2 HOXA6 CAPZB ZNF471 GZMM SLC25A29 EDN2 MSRB2 RPAIN FGA TPSD1 SF3B3 SAP30BP CYP3A43 PRKCD UNC119B BHLHE40 KLF10 PIDD1 RHO MEX3A MICU3 ALOX12 GALNT10 FOXI1 TGFBR2 SRP72 ERI3 BCORL1 IL12B IGHMBP2 ZNF605 RGS9 CPXM2 PSME3IP1 STK4 ANXA9 SCAMP4 KRT81 RPS3 CIDEA ESR1 KCNK13 LRRC8E ZNF430 LRRC1 PHOX2A ESYT1 HSPA13 TBXAS1 LRGUK WDR20 CYP2A7 ATXN10 POLR2L PICALM PRKCSH SLC5A1 ELP1 ACRV1 CLN5 XRN1 POU3F1 BEX5 ELOA KCNA1 CSHL1 USP33 MMP24 PLCG1 SDHB ZNF296 THOC5 BIRC5 SUFU FAM114A2 HSDL2 SLC4A9 NMB GPR173 TBX2 ABCB9 MARK1 CIITA ATP4A GNAL NKX1-1 CHMP1B ACSS3 TTC23 GADD45G PI16 KIAA1217 NOX1 SMPD3 ESRRB SEMA6D TMEM95 DBH CDAN1 PKLR BRIP1 MUC5B KIAA1549 BARHL1 FGF5 PRDX2 ODAD1 PBOV1 CELA2B ISG20L2 TNFSF13 SDHD ATG5 ARL4C KXD1 SCN3B IGSF21 RP9 ATP13A3 GOLT1A PPAT FBXL18 ALOX5 GGA1 INSYN1 NOXO1 SLC25A43 TRIM37 CIB4 NRIP1 CHRNA4 KIF2A PTPRU BMP8A BEND6 BMP3 GRK1 HAUS3 PDE2A SOX3 TMEM248 MAPKBP1 TOGARAM1 FLII GPLD1 UNKL ZSWIM3 ANKRD24 ZNF292 KCNH3 ACVRL1 KCNK16 MECP2 TBC1D25 AXIN2 RARS2 ORAI3 PAK5 IQSEC1 LGI1 NEU3 MYL11 ANO9 RBP1 TRIP6 CAMK2A RFC4 ZNF362 BCL2 HOOK1 CSDC2 IL1B UBE2Q2 CXCR6 ZGPAT INS UBR5 SOD2 VEGFA GAB4 CHMP1A GPR20 CCDC33 H1-10 LECT2 HYAL2 TMEM259 YY2 FUT6 TTLL3 AGTR2 RECQL CHRNE SLA BRD8 CD1A HOXD13 MADD NDRG3 ZC3H7B NDP FBXO40 HFE GPRC6A LIPH DNHD1 RAI1 KANSL1 LILRA6 STX7 SSTR5 HYCC1 NLRP9 SPMIP3 PDGFB PBX1 MNMIP1 COQ5 OR3A3 PRR4 ZNF112 MYOZ3 YWHAB SERPINB9 GJB3 KRT17 BECN1 SELPLG VAX2 ZNF506 ZEB2 MSMB FLT3 PDE4A XPR1 NSUN2 KLK14 TST SLC35E1 RBM5 ITPRIP OGFR OR10J1 AP3D1 TMX1 PATE1 SYNGR4 HNRNPH1 INSL3 KLK2 SDAD1 TEX13B FAT2 RALY BCAM LIN9 FAM110D ZNF317 IPO11 SERTM1 YBX1 UBQLN3 KLF14 CTBP2 CARMIL2 TRIM36 FXR2 OXT PUM1 PLCB3 LAMTOR1 WNT11 SNAP91 SBSN BBOF1 TG SOCS5 SPAG4 TXNDC9 RETREG2 MB VIM CADM3 THSD7A ASB2 PDLIM7 KIF26B KRT9 CASKIN1 CCR8 HTR4 BNIP2 PML PDGFD ING3 FTCD TBC1D31 ASL SLC6A2 CCNE2 SFN TNNT3 BRCC3 LMAN2L SYNCRIP NDEL1 YEATS2 BCL11A TNR H2BC14 CDH11 SPRR1A MRM1 CIB3 KLHL21 SON LYPLA1 MAP3K11 STXBP3 LAMA2

Column: 41419_2023_5788_MOESM3_ESM.txt--Unnamed_344
Caption: on five independent GBM expression datasets for all the human TFs [33] (Supplementary Table **S2**)  Supplementary Table S2
Genes (362): EIF3G PSMA7 FTL PBOV1 SPDL1 PRKCE SF1 OARD1 SPP1 ATAD3B RPE HLA-DOA CFLAR ZDHHC19 STAM RGR OPRPN KCNJ4 NEIL3 LTA4H BLZF1 SMARCA4 SPRN DLGAP2 KRTCAP3 AKIRIN1 INSL4 DSCAML1 IL24 CABP4 FBP1 SMPD1 HBP1 LATS2 KCNK7 ATP6V0A1 ARHGAP33 ADGRB3 DRC5 DNAH3 B3GNT7 EIF3H MYBPC2 UBE4B ZBP1 PARVG CKAP2L GCNT4 LARGE2 HOXB4 CHIT1 GAPVD1 DGUOK PNPLA2 FRMD4A SCARA5 HDAC7 SAMD4B OGA CORO1B TAF12 TREX2 DDI1 BICDL1 POMGNT2 KRT72 ANKRA2 P2RX2 AHNAK2 NCAPG2 TBC1D16 TAFA5 MAFF C10orf62 HHLA2 UBXN4 ZNF548 HPCAL4 KREMEN2 REXO1 TP63 TSPO2 STAU1 BCAM TSKS OR1A2 EFEMP2 SLC30A3 SLC28A3 SPAG7 SLC34A3 BCL2L12 SLC39A14 KLK7 B4GALT6 ATRX NFIA LGALS4 FBXO21 ASCL2 ATP5F1D SCAP MYO9A SCYL1 DET1 NOB1 GJB5 EFCC1 SEL1L HPS1 TGM1 PRKCQ DYSF NLRP3 GABRB2 OXT LRTM1 BLOC1S5 YWHAB CAV1 CLDN4 SRR SLC22A7 SLC17A3 KPNB1 SEC14L5 DPPA5 SOWAHC TMEM43 FGF21 INSR FGB ASPN SRP72 ARSJ SHBG VIM MAP2K7 PDE4DIP CHERP LPP ACTN1 UNC79 C2CD5 CACNB2 ASF1A HAVCR2 UBALD1 SURF4 CAST PCDHB1 CAMK2N2 CCBE1 IHO1 PTGER3 PDRG1 CYP2E1 CEACAM3 MED9 HPN ADM2 NCAPH2 DYNLT2 ZNRF4 LEFTY1 CTSA SCGB2A1 ASB10 CEACAM1 CASZ1 RHBDD3 LRRC73 ACTL7A RPL23A CFB PCM1 C16orf86 GAL3ST3 POLR3H CLCF1 N4BP2 RASSF7 ARB2A NRCAM CTBP1 CEACAM19 ANKRD24 IL12RB2 ODF2 TNFAIP2 NOX3 PBXIP1 ASCL3 MORN1 BRDT WNT11 MAP2K3 KANSL1L TFAP4 PDE4A CTCF ANGEL2 CTAG2 ZNF577 SEMA3F SLC35C1 ANO8 ULBP2 KLF12 RPS20 PPP2R5D CD200R1 SLC12A5 SERPINA1 UPB1 MSL2 PRDM11 ADAD2 RBBP8NL DSCC1 CRYGC CSAD OSBPL7 SHB BNIP1 KIF3C FLOT1 FUT7 C8orf74 IL3 DNPH1 MS4A1 ACTN2 TAAR5 HDGFL3 TNPO2 ICAM4 PRLH MAP4K5 VCX2 PTGDR2 ZNF821 MRPS30 REC8 ULBP1 BCAS4 NOTCH1 PARD3B TYW1 HERC1 OSGIN1 MRPL3 TRIP10 FOXA2 SPECC1 CC2D1A HIC2 WDTC1 AP4M1 BUB1B TMC7 SFT2D3 CD44 TBC1D2 DCAF11 HDLBP HNRNPU SLC6A4 PAPPA2 NUDT16L1 TRIM31 ACTL6A NAGK PEF1 AFDN SLC11A1 NECAP2 TTC9 KIR3DL2 POU3F3 DDB2 HECW1 RPLP0 TNXB EMX1 LRP1B REPS2 HTR7 CHRNB2 CELA2A CBLN1 ICA1 CXCR2 KLF17 FOSB FAM174B CACNB1 PPP1R14D CYP3A7 MLN CD86 ATP8A2 NEMP1 PURA DLG5 TUBA1C UBE2D4 ESPN RAD51AP1 CD276 LY96 QRSL1 ZNF628 TTC17 GABRR1 ARFGEF1 TPMT PTGER1 SYNGR4 MEDAG RNF151 ANKRD13B FLT3LG SLC39A10 TNNI1 ROBO2 LEP THBD SGCA SLC6A2 CASKIN2 HES1 RPL37A MEX3C UTP3 FBXL15 LTBR MAPKAPK5 NOD1 KCNH5 APBB1 GUCY2D APOBEC3G DEFA5 MYL10 FOXN2 NSUN5 ASAP3 ESS2 LAT2 PTN RGS6 NNMT NKAPL USHBP1 CENPL SCAF11 FADD FGF8 STK16 VWA7 CUL9
